Paper: PMC3580413
Source: Rummagene, which extracts columns of genes from supplementary tables. Genes are given as human symbols even where the study used another organism, and not in the table's order.

Column: gm358.nxml--Gene
Caption: Table **2**  Top ten SNPs identified by two-component test of interaction with E-alone or E+PF13A1PCSK9SPARCL1MMP2GPLD1AMBPAPOA2
Genes (7): MMP2 AMBP GPLD1 PCSK9 F13A1 SPARCL1 APOA2
